Gene lists read by software from the paper's tables and supplementary files (Rummagene). Names were converted to human gene symbols, whatever the organism studied; row order is not kept.

Genes (103): ACTN1, ADAMTS6, ADCYAP1, AFF2, AFF3, ALKAL2, ANGPTL1, ANGPTL4, ANXA2, APP, BMP5, CALD1, CCN1, CD81, CDC42EP5, COL11A1, COL12A1, COL1A1, COL1A2, COL25A1, COL3A1, COL6A3, CRABP1, CSRP1, CTHRC1, DKK1, DNM3, EBF2, EDNRA, EPHA3, FABP5, FBLN5, FCGRT, FIBIN, FLRT2, FN1, FSTL1, FZD8, GADD45B, HLX, HTRA1, ID1, ID2, ID3, IFI44L, IFITM2, IFITM3, IL11RA, INHBA, ISLR, ITM2A, LGALS1, LIMCH1, MAP1B, MEF2C, MEIS1, MEOX2, MGAT4C, MYL9, NEFM, NET1, NEXN, NFIA, NFIB, NR2F1, OAF, OGN, PCDH18, PCDH9, PCOLCE, PIEZO2, POMC, PRICKLE1, RGCC, RUNX1T1, S100A11, SELENOM, SEMA3A, SERPINH1, SFRP2, SNAI2, SOX6, SPARC, SPARCL1, SPOCK1, SULF1, TAGLN, TNMD, TPM1, TPM2, TPM4, TRIL, TRPS1, TSHZ2, TWIST1, VCAM1, VCAN, VCL, VIM, VMP1, ZIC1, ZIC4, ZNF106
Column: NIHMS1634620-supplement-3.xlsx-Cluster_13-gene
Caption: of endothelial, stromal and nephron clusters in all organoid conformations (Extended Data Figure 6A–C, **Supplementary Table 3**)

Genes (617): A1BG, A2M, ABCE1, ABHD17A, ABL2, ACKR3, ACOT9, ACTN4, ACTR2, ACTR3, ACVRL1, ADAM10, ADAM15, ADAM19, ADGRF5, ADGRL4, ADIPOR1, ADM, ADRM1, AFAP1L1, AGPAT5, AHNAK, AIDA, AKAP13, AKIP1, AMD1, ANGPT2, ANTXR2, ANXA5, AP1S2, AP2S1, APLN, APLNR, APOLD1, ARF3, ARF4, ARHGAP27, ARHGDIA, ARHGDIB, ARHGEF15, ARHGEF7, ARL6IP6, ARPC1B, ARPC2, ARPC4, ARPC5, ARPC5L, ATF4, ATF7, ATP11A, ATP11C, ATP2A2, ATP5F1E, ATP6V1E1, AUP1, B3GNT2, B4GALT5, BAALC, BAX, BCAP29, BCAT1, BCL10, BCL6B, BID, BMP2K, BNIP2, BST1, BTBD10, BZW1, C11orf96, C19orf53, C1QBP, C2CD4B, CALCRL, CAP1, CAPN2, CAPZA1, CAPZB, CARD8, CASP7, CAVIN1, CAVIN3, CBLN1, CCDC50, CCDC82, CCDC85B, CCND2, CCT5, CD109, CD34, CD40, CD55, CD63, CD93, CD99, CDC37, CDC42, CDC42BPA, CDC42BPB, CDC42EP1, CDC42EP2, CDH13, CDH5, CDK17, CDK9, CDKN1A, CDS2, CEBPB, CFL1, CHRM3, CHST1, CHST15, CISD2, CKLF, CLDND1, CLEC14A, CLEC2B, CLIC4, CLTC, CMTM3, CMTM7, CNIH4, CNOT8, CNPY3, COL15A1, COLGALT1, CORO1C, COTL1, CPNE2, CREG2, CRMP1, CTNND1, CTTN, CXCR4, CYYR1, DCBLD1, DDX21, DDX3X, DEF8, DEPP1, DGKD, DGKH, DIAPH2, DIPK1B, DIPK2B, DLC1, DLL4, DOCK4, DOCK6, DOCK9, DPH3, DPYSL2, DUSP1, DUSP3, DUSP4, DUSP5, DUSP6, DYSF, EBNA1BP2, ECM1, ECSCR, EDN1, EFCAB14, EFNA1, EGLN1, EHD4, EIF1, EIF1B, EIF2B2, EIF2S1, EIF2S2, EIF4A1, EIF4G1, EIF4G2, EIF5A, ELOC, ELOVL1, ELOVL5, EMCN, EMP1, ENC1, ENG, ENTPD1, EPAS1, EPHA2, EPN2, ERG, ESM1, ESYT1, ETS1, EXOC3L1, FADS1, FADS2, FAM124B, FAM174C, FAM241A, FAM43A, FAM89A, FGFR1, FHOD1, FILIP1, FKBP1A, FLI1, FLNA, FLT1, FLT4, FMNL3, FNBP1L, FOSL2, FOXO1, FSCN1, FXYD5, FZD4, G3BP1, GALNT1, GAP43, GASK1B, GATA2, GCLM, GFM1, GGNBP2, GIMAP4, GIT1, GJA1, GJA4, GLS2, GMFG, GNAI1, GNAI2, GNAI3, GNB1, GNB2, GNG2, GOLPH3, GOLT1B, GPR4, GPRIN3, GRAMD1A, GRK5, GRPEL1, GRPEL2, GSN, GTF3A, GUK1, HAPLN1, HBEGF, HDAC7, HECW2, HHEX, HIF1A, HLA-E, HMOX2, HOPX, HOXB5, HPGD, HSPB1, HSPG2, HYAL2, HYCC1, HYI, ICAM2, ICAM4, IER5, IGF2R, IKBIP, IL32, IL3RA, IL6ST, INO80C, IPO11, ITGA1, ITGA5, ITGA9, ITGB1BP1, ITPKB, ITPRIPL2, JAK1, JAM3, JCAD, KANK3, KBTBD11, KCNN3, KDELR2, KDR, KIF5B, KIT, KLF3, KLHL4, KLHL5, KLK10, KLRD1, KPNB1, KRT10, KRTCAP2, LAMA4, LAPTM5, LASP1, LATS2, LDB2, LEPROTL1, LGALS12, LIMK2, LIMS1, LMO2, LPAR6, LPCAT2, LPP, LRRC59, LRRC8C, LRRFIP1, LUZP1, LXN, LYL1, LYN, MACF1, MADCAM1, MANF, MAP2K1, MAP3K11, MAP4K3, MAP4K4, MAP7D1, MAPK1, MAPKAPK2, MAPRE1, MAPRE2, MBNL2, MCAM, MED10, MIDN, MIF, MME, MMP14, MMP2, MMRN2, MPRIP, MPZL1, MRFAP1, MRPL17, MRPL52, MSL3, MSN, MT-ND6, MTHFD2, MTMR12, MTPN, MYCT1, MYL12A, MYL6, MYLK, MYO10, MYO1B, N4BP3, NAMPT, NAV1, NDUFAF4, NECAP2, NEDD4, NETO2, NOL4L, NOTCH1, NOTCH4, NOVA2, NRARP, NRAS, NRP1, NT5E, NTAN1, OIT3, OSBPL10, OST4, OSTF1, P4HB, PAK2, PALD1, PARVB, PCBP1, PCDH1, PCDH12, PCMT1, PDCD10, PDCL, PDGFB, PEA15, PEAK1, PECAM1, PFN1, PGAM1, PGF, PGM2L1, PGP, PHACTR2, PHLDA2, PIM3, PITPNA, PKIG, PKN1, PLEKHG1, PLK2, PLS3, PLVAP, PLXNA2, PODXL, POMP, PPFIBP1, PPIA, PPM1F, PPP1R15A, PPP1R18, PPP2CB, PPP2R2A, PRDM1, PRELID1, PREX1, PRKAR1A, PRKCH, PRKD2, PRMT1, PRND, PRNP, PROCR, PRXL2A, PSMA7, PSMD10, PTBP1, PTK2, PTP4A3, PTPN12, PTPRB, PTPRE, PTPRM, PXDC1, PXDN, QKI, RAB10, RAB11A, RAB14, RAB1A, RAB1B, RAB5C, RAB6A, RAC1, RAD23A, RAI14, RALA, RALB, RAMP2, RAP1B, RAPGEF2, RAPGEF5, RAPH1, RASAL2, RASGRP3, RASIP1, RASSF2, RASSF3, RB1, RCSD1, RDX, RFK, RGL1, RGS16, RHEB, RHOC, RHOG, RIPOR1, RIT1, RNASE1, RNF144A, RNF149, RNF19A, ROBO4, ROCK2, RPIA, RPL22L1, RPL36AL, RPN1, RPS26, RPS6KA2, RRAGA, RSU1, S1PR1, SACS, SCARF1, SCD, SCML1, SEC61G, SELENOW, SEM1, SEMA4C, SEMA6B, SERP1, SERPINB4, SGMS2, SH2B3, SH2D3C, SH3BGRL3, SH3BP5, SH3GL1, SH3GLB1, SH3PXD2A, SHANK3, SHC1, SHE, SHISA5, SIPA1L2, SLC1A5, SLC27A3, SLC2A3, SLC38A1, SLC38A2, SLC41A1, SLC4A7, SLC75A1, SMAD1, SMAGP, SMIM12, SMTN, SNCG, SNRPA1, SNRPB2, SNX3, SNX9, SOCS3, SOX17, SOX18, SOX7, SP6, SPAG9, SPNS2, SPRY4, SPTBN1, SQLE, SQSTM1, SSR3, ST3GAL1, STARD3NL, STC1, STIM2, STING1, STK17A, SUB1, SWAP70, SYNCRIP, SYT11, TACC1, TAX1BP3, TBX1, TCEAL9, TCF4, TFPI, TGFB1, TGFBR2, THBD, THSD1, THY1, TIE1, TIMP1, TIPE1, TLNRD1, TM4SF18, TMC6, TMEM109, TMEM165, TMEM181, TMEM219, TMEM255B, TMEM65, TMEM88, TMX1, TNFAIP1, TNFRSF10D, TNFSF10, TP53I11, TPT1, TRAF4, TRIM24, TSN, TSPAN13, TSPAN14, TSPAN15, TSPAN18, TSPO, TUBB6, TWF2, TXN2, TXNRD2, UBALD2, UBE2B, UBE2D2, UBE2D3, UBE2J1, UBE2L3, UBE2M, UBE2N, UBR4, UBTD1, UFM1, UNC5B, USP31, VAMP3, VASH1, VASP, VAT1, VCP, VPS29, WASF2, WDFY1, WDR1, WWTR1, YES1, YRDC, YTHDF2, YWHAG, ZEB1, ZFAND5, ZSWIM6
Column: NIHMS1634620-supplement-3.xlsx-Cluster_14-Unnamed_0
Caption: of endothelial, stromal and nephron clusters in all organoid conformations (Extended Data Figure 6A–C, **Supplementary Table 3**)

Genes (914): A1BG, A2M, ABCE1, ABHD17A, ABL2, ABRACL, ACKR3, ACOT9, ACTB, ACTN1, ACTN4, ACTR2, ACTR3, ACVRL1, ADAM10, ADAM15, ADAM19, ADD3, ADGRF5, ADGRL4, ADIPOR1, ADM, ADRM1, AFAP1L1, AFDN, AGPAT5, AHNAK, AIDA, AKAP13, AKIP1, ALYREF, AMD1, ANGPT2, ANTXR2, ANXA1, ANXA2, ANXA5, AP1S2, AP2A2, AP2S1, APLN, APLNR, APLP2, APOLD1, APP, APRT, ARF1, ARF3, ARF4, ARHGAP18, ARHGAP27, ARHGAP29, ARHGDIA, ARHGDIB, ARHGEF12, ARHGEF15, ARHGEF7, ARL6IP6, ARPC1B, ARPC2, ARPC3, ARPC4, ARPC5, ARPC5L, ASAP2, ATF4, ATF7, ATP11A, ATP11C, ATP1B1, ATP1B3, ATP2A2, ATP5F1E, ATP5MK, ATP6V0B, ATP6V0E1, ATP6V1E1, AUP1, B2M, B3GNT2, B4GALT5, BAALC, BAX, BCAP29, BCAP31, BCAT1, BCL10, BCL6B, BGN, BID, BIN1, BIRC5, BMP2K, BNIP2, BRI3, BST1, BTBD10, BZW1, C11orf96, C19orf53, C1QBP, C1orf54, C2CD4B, CA2, CACYBP, CALCRL, CALM1, CALM3, CALU, CANX, CAP1, CAPN2, CAPNS1, CAPZA1, CAPZB, CARD8, CARHSP1, CASP7, CAV1, CAV2, CAVIN1, CAVIN2, CAVIN3, CBLN1, CCDC167, CCDC50, CCDC82, CCDC85B, CCND1, CCND2, CCT5, CD109, CD151, CD200, CD24, CD34, CD40, CD47, CD55, CD59, CD63, CD81, CD9, CD93, CD99, CDC37, CDC42, CDC42BPA, CDC42BPB, CDC42EP1, CDC42EP2, CDC42EP3, CDH13, CDH5, CDK17, CDK9, CDKN1A, CDS2, CDV3, CEBPB, CENPW, CFL1, CFLAR, CHD7, CHRM3, CHST1, CHST15, CISD2, CKLF, CKS1B, CLDN5, CLDND1, CLEC11A, CLEC14A, CLEC2B, CLIC1, CLIC4, CLTC, CMTM3, CMTM7, CNIH4, CNOT8, CNPY3, COL15A1, COL4A1, COL4A2, COLGALT1, COMT, CORO1C, COTL1, COX17, COX5A, COX6C, COX7A2, CPNE2, CREG1, CREG2, CREM, CRIM1, CRIP2, CRMP1, CSRP1, CSTB, CTHRC1, CTNND1, CTTN, CXCR4, CYBA, CYCS, CYSTM1, CYYR1, DAD1, DBI, DCBLD1, DDX21, DDX39A, DDX3X, DEF8, DEGS1, DEPP1, DERL1, DGKD, DGKH, DIAPH2, DIPK1B, DIPK2B, DLC1, DLL4, DNAJC9, DOCK4, DOCK6, DOCK9, DPH3, DPYSL2, DUSP1, DUSP3, DUSP4, DUSP5, DUSP6, DYSF, EBNA1BP2, ECM1, ECSCR, EDN1, EFCAB14, EFNA1, EFNB2, EGFL7, EGLN1, EHD4, EIF1, EIF1B, EIF2B2, EIF2S1, EIF2S2, EIF4A1, EIF4EBP1, EIF4G1, EIF4G2, EIF5A, ELF1, ELK3, ELOC, ELOVL1, ELOVL5, EMC6, EMCN, EMP1, ENC1, ENG, ENO1, ENTPD1, EPAS1, EPHA2, EPN2, ERG, ESAM, ESM1, ESYT1, ETS1, ETS2, EXOC3L1, F2R, FABP5, FADS1, FADS2, FAM107B, FAM124B, FAM174C, FAM241A, FAM43A, FAM89A, FCGRT, FDPS, FGD4, FGFR1, FHOD1, FILIP1, FJX1, FKBP1A, FLI1, FLNA, FLT1, FLT4, FMNL3, FNBP1L, FNDC3B, FOSL2, FOXO1, FRMD4B, FSCN1, FTL, FXYD5, FYN, FZD4, G3BP1, GALNT1, GAP43, GAPDH, GASK1B, GATA2, GCLM, GFM1, GGH, GGNBP2, GIMAP4, GIT1, GJA1, GJA4, GLRX, GLS, GMFG, GNAI1, GNAI2, GNAI3, GNB1, GNB2, GNG11, GNG2, GNG5, GOLPH3, GOLT1B, GPR4, GPRIN3, GRAMD1A, GRK5, GRN, GRPEL1, GRPEL2, GSN, GSTO1, GTF3A, GUK1, GULP1, GYPC, H1-10, H2AZ1, HAPLN1, HBEGF, HDAC7, HECW2, HERPUD1, HEY1, HHEX, HIF1A, HLA-A, HLA-C, HLA-E, HLX, HMOX2, HNRNPAB, HNRNPF, HOMER3, HOPX, HOXB5, HOXB6, HOXB7, HOXB8, HPGD, HSP90AA1, HSPB1, HSPG2, HTRA1, HYAL2, HYCC1, HYI, ICAM2, IER3IP1, IER5, IFI16, IFITM2, IFITM3, IFNAR1, IGF2R, IGFBP2, IGFBP3, IGFBP4, IKBIP, IL32, IL3RA, IL6ST, INO80C, IPO11, IQGAP1, ITGA1, ITGA2, ITGA5, ITGA6, ITGA9, ITGB1, ITGB1BP1, ITPKB, ITPRID2, ITPRIPL2, JAK1, JAM3, JCAD, JUP, KANK3, KBTBD11, KCNJ2, KCNN3, KDELR2, KDR, KIF5B, KIT, KITLG, KLF3, KLF6, KLHL4, KLHL5, KPNA2, KPNB1, KRT10, KRT18, KRTCAP2, KTN1, LAMA4, LAMB1, LAMC1, LAMTOR2, LAMTOR5, LAPTM4B, LAPTM5, LASP1, LATS2, LBH, LBR, LDB2, LDHA, LEPROTL1, LFNG, LGALS1, LIMK2, LIMS1, LMNA, LMO2, LPAR6, LPCAT2, LPP, LRRC59, LRRC8C, LRRFIP1, LUZP1, LXN, LYL1, LYN, LYPLA1, MACF1, MADCAM1, MANF, MAP1B, MAP1LC3B, MAP2K1, MAP3K11, MAP4K3, MAP4K4, MAP7D1, MAPK1, MAPKAPK2, MAPRE1, MAPRE2, MARCKS, MAST4, MBNL2, MCAM, MED10, MEF2C, MGST2, MGST3, MIDN, MIF, MLF1, MLLT11, MME, MMP14, MMP2, MMRN2, MORF4L2, MPRIP, MPZL1, MRFAP1, MRPL15, MRPL17, MRPL33, MRPL52, MSL3, MSN, MT-ATP8, MT-ND2, MT-ND4, MT-ND4L, MT-ND6, MTHFD2, MTMR12, MTPN, MTSS1, MXRA7, MYCT1, MYDGF, MYH9, MYL12A, MYL12B, MYL6, MYLK, MYO10, MYO1B, N4BP3, NAMPT, NAV1, NDUFAB1, NDUFAF4, NDUFV3, NECAP2, NECTIN2, NEDD4, NES, NETO2, NHERF2, NID1, NID2, NOL4L, NOP10, NOTCH1, NOTCH4, NOVA2, NQO1, NRARP, NRAS, NRP1, NRP2, NT5E, NTAN1, OGFRL1, OIT3, ORMDL2, OSBPL10, OST4, OSTF1, P4HB, PA2G4, PAK2, PALD1, PARVB, PCBP1, PCDH1, PCDH12, PCDH17, PCMT1, PDCD10, PDCL, PDE4B, PDGFB, PDIA3, PDIA6, PEA15, PEAK1, PECAM1, PFN1, PGAM1, PGF, PGK1, PGM2L1, PGP, PHACTR2, PHF19, PHLDA1, PHLDA2, PIEZO2, PIM3, PITPNA, PKIG, PKM, PKN1, PLAU, PLEKHA1, PLEKHB2, PLEKHG1, PLK2, PLS3, PLVAP, PLXNA2, PLXND1, PMP22, PNP, PODXL, POLR2L, POMP, PPFIBP1, PPIA, PPIB, PPM1F, PPP1CA, PPP1R14B, PPP1R15A, PPP1R18, PPP2CB, PPP2R2A, PRCP, PRDM1, PRDX1, PRDX4, PRELID1, PREX1, PRKAR1A, PRKAR2B, PRKCH, PRKD2, PRMT1, PRND, PRNP, PROCR, PRSS23, PRXL2A, PSMA7, PSMD10, PTBP1, PTK2, PTP4A3, PTPN12, PTPRB, PTPRE, PTPRM, PTS, PXDC1, PXDN, QKI, RAB10, RAB11A, RAB13, RAB14, RAB1A, RAB1B, RAB2A, RAB5C, RAB6A, RAB7A, RAC1, RAD23A, RAI14, RALA, RALB, RAMP2, RAN, RAP1B, RAP2B, RAPGEF2, RAPGEF5, RAPH1, RASAL2, RASGRP3, RASIP1, RASSF2, RASSF3, RB1, RBMS1, RBP1, RBPMS, RCN1, RCSD1, RDX, REEP3, REEP5, RFK, RGCC, RGL1, RGS16, RGS3, RGS5, RHEB, RHOA, RHOB, RHOC, RHOG, RHOJ, RIPOR1, RIT1, RNASE1, RNF144A, RNF149, RNF19A, ROBO4, ROCK2, RPIA, RPL22L1, RPL36AL, RPN1, RPN2, RPS26, RPS27L, RPS6KA2, RRAGA, RSU1, RTN4, S100A10, S100A11, S100A13, S100A16, S100A4, S100A6, S1PR1, SACS, SAT1, SBDS, SCARF1, SCD, SCML1, SEC14L1, SEC61G, SELENOS, SELENOW, SEM1, SEMA4C, SEMA6B, SERF2, SERP1, SERPINB4, SERPINH1, SESTD1, SH2B3, SH2D3C, SH3BGRL3, SH3BP5, SH3GL1, SH3GLB1, SH3PXD2A, SHANK3, SHC1, SHE, SHISA5, SIPA1L2, SLC12A2, SLC1A5, SLC20A1, SLC27A3, SLC2A3, SLC38A1, SLC38A2, SLC3A2, SLC41A1, SLC4A7, SLC75A1, SMAD1, SMAGP, SMIM12, SMIM30, SMS, SMTN, SNCG, SNRK, SNRPA1, SNRPB, SNRPG, SNX3, SNX9, SOCS3, SOX17, SOX18, SOX7, SP6, SPAG9, SPARC, SPCS3, SPNS2, SPRY4, SPTAN1, SPTBN1, SPTSSA, SQLE, SQSTM1, SSR3, ST3GAL1, ST8SIA4, STARD3NL, STC1, STIM2, STING1, STK17A, SUB1, SVIP, SWAP70, SYNCRIP, SYPL1, SYT1, TACC1, TAGLN2, TAX1BP3, TBX1, TCEAL9, TCF4, TFPI, TFPI2, TGFB1, TGFBR2, TGOLN2, THBD, THSD1, THY1, TIE1, TIMP1, TIMP3, TIPE1, TJP1, TLNRD1, TM4SF18, TM9SF3, TMBIM6, TMC6, TMED2, TMED9, TMEM109, TMEM123, TMEM165, TMEM181, TMEM219, TMEM255B, TMEM50A, TMEM65, TMEM88, TMSB10, TMSB4X, TMX1, TNFAIP1, TNFRSF10D, TNFSF10, TP53I11, TPM3, TPM4, TPT1, TRAF4, TRIM24, TSN, TSPAN13, TSPAN14, TSPAN15, TSPAN18, TSPO, TUBA1A, TUBA1B, TUBA1C, TUBB, TUBB2A, TUBB4B, TUBB6, TWF2, TXN, TXNDC17, TXNRD2, TYMS, UACA, UBALD2, UBE2B, UBE2D2, UBE2D3, UBE2J1, UBE2L3, UBE2M, UBE2N, UBR4, UBTD1, UFM1, UNC5B, UPP1, USP31, UTRN, VAMP3, VAMP5, VAPA, VASH1, VASP, VAT1, VAV3, VCP, VIM, VPS29, WASF2, WDFY1, WDR1, WWTR1, YBX1, YBX3, YES1, YIF1A, YRDC, YTHDF2, YWHAB, YWHAG, YWHAH, YWHAZ, ZDHHC14, ZEB1, ZFAND5, ZFP36L2, ZSWIM6
Column: NIHMS1634620-supplement-3.xlsx-Cluster_14-gene
Caption: of endothelial, stromal and nephron clusters in all organoid conformations (Extended Data Figure 6A–C, **Supplementary Table 3**)

Genes (132): ABCA1, ANXA1, APOE, APP, ARID5B, ATP2B1, BEX1, BMP5, BMPER, BST2, CALD1, CDH2, CDH8, CDH9, CDKN1C, CELF4, CHST2, CLEC11A, CLIC1, COL1A1, COL3A1, COTL1, CPB1, CSMD3, CTNNB1, CXCL12, CXXC5, DKK1, DLK1, DPP6, DSP, EDNRA, EMCN, EMP3, FBN2, FST, FTH1, FTL, FZD7, GASK1B, GATA6, GOLM1, HOXA9, HRC, ID2, ID4, IFI27L2, IFITM2, IFITM3, IGDCC3, IGFBP5, ITPRID2, KCND2, KCNE4, LRRTM3, MAF, MAGED2, MAML2, MEF2C, MEIS1, MEIS2, MEIS3, MGAT4C, MGST1, MICOS13, MLLT11, MOXD1, MRC2, MRTFB, MSTN, MSX1, MXD4, NAV3, NEFM, NELL2, NPC2, NPW, NR2F1, NR2F2, NRG1, NRK, NRXN1, OLFM3, OSBPL1A, OSBPL9, PALLD, PBX3, PCDH9, PCSK1N, PDE3A, PDGFRB, PDLIM1, PDLIM7, PLAGL1, PLAT, PRDX1, PRKG1, QPRT, RBP1, RPL12, RPL36, RPS18, RPS2, S100A10, SAMD11, SELENOP, SEMA5A, SESN3, SFRP1, SLC39A10, SLC5A7, SLIT2, SLIT3, SLITRK5, SMAD9, SNTG1, SPARC, SSBP4, ST6GAL2, STMN2, SYT1, TAGLN, TBCA, TFPI, TIMP1, TMSB4X, TPM1, TPM2, TXN, TXNIP, VMP1, ZEB2
Column: NIHMS1634620-supplement-3.xlsx-Cluster_15-gene
Caption: of endothelial, stromal and nephron clusters in all organoid conformations (Extended Data Figure 6A–C, **Supplementary Table 3**)

Paper: PMC7855371 (part 5 of 5)
